Source: Rummagene, which extracts columns of genes from supplementary tables. Genes are given as human symbols even where the study used another organism, and not in the table's order.

Genes (45): CCL5, IRS2, APOC3, KLB, SLC2A2, PPARG, SCAP, SCD, NR1I2, PCSK9, STAT3, DGAT2, MBOAT7, COL1A1, RORA, INSIG1, MMP9, TIMP1, LPL, GNMT, FABP4, LPIN1, SREBF1, CD36, GHR, MCM5, AGT, PPARGC1A, INSR, APOB, RBP4, LDLR, FDFT1, SOD1, ACACA, GCKR, LDAH, TLR4, BCL2, SCARB1, IGFBP2, MTTP, CD68, TM6SF2, HMGCR
Column: 41387_2020_Article_112.nxml--FFC_vs_SD
Caption: and fold-changes (FC) and P values under < 0.05 were reported (Tables 1, 2, **3**)  Differential expression in SAT and VATGenesABCG1IL6ABCA1PN-1MYCSMPDL3AISLRADCY5GLUT4PON1SMAD6CD36

Genes (12): SERPINE2, ABCG1, IL6, MYC, ABCA1, ADCY5, PON1, CD36, SMAD6, SLC2A4, ISLR, SMPDL3A
Column: 41387_2020_Article_112.nxml--Unnamed_3
Caption: and fold-changes (FC) and P values under < 0.05 were reported (Tables 1, 2, **3**)  Differential expression in SAT and VATGenesABCG1IL6ABCA1PN-1MYCSMPDL3AISLRADCY5GLUT4PON1SMAD6CD36

Genes (20): ELOVL4, PELI2, ABCG1, GNAS, LEP, ISLR, DGAT2, HPRT1, EBF2, FADS1, SLC2A4, DICER1, IL6, SMPDL3A, SP1, CXCR4, LDLR, MYC, CD36, SERPINE2
Column: 41387_2020_Article_112.nxml--a_SAT
Caption: and fold-changes (FC) and P values under < 0.05 were reported (Tables 1, 2, **3**)  Differential expression in SAT and VATGenesABCG1IL6ABCA1PN-1MYCSMPDL3AISLRADCY5GLUT4PON1SMAD6CD36

Paper: PMC7090036
